Paper: PMC11145851
Gene lists read by software from the paper's tables and supplementary files (Rummagene). Names were converted to human gene symbols, whatever the organism studied; row order is not kept.

Column: 13075_2024_Article_3348.nxml-Table_1-Exposure; 13075_2024_3348_MOESM5_ESM.xlsx-Sheet1-probeID; 13075_2024_3348_MOESM5_ESM.xlsx-Sheet1-gene
Genes (15): GNGT2, TIGD3, TRIM46, CDC42EP2, MAP3K11, MTX1, UNC13D, KRTCAP2, TM7SF2, PCNX3, LYPD2, KAT5, SIGLEC11, THBS3, FUT8

Column: 13075_2024_3348_MOESM4_ESM.xlsx-Sheet1-Outco_ID; 13075_2024_3348_MOESM4_ESM.xlsx-Sheet1-Outco_Gene
Genes (7): MTX1, TM7SF2, THBS3, TRIM46, KRTCAP2, KAT5, MAP3K11

Column: 13075_2024_3348_MOESM6_ESM.xlsx-Sheet1-Gene
Genes (8): CABP5, PCNX3, SIPA1, TM7SF2, ABCG2, SLC2A9, OVOL1, IFT172
